Paper: PMC3262754
Source: Rummagene, which extracts columns of genes from supplementary tables. Genes are given as human symbols even where the study used another organism, and not in the table's order.

Column: 1471-2350-12-172-S1.DOC-1-Gene; 1471-2350-12-172.pdf-0-Gene
Caption: reference sequences from Entrez Gene http://www.ncbi.nlm.nih.gov/gene. The primers used are provided in Additional File **1**  Additional file 1Table S1. Amplified Fragments and Primers for Anophthalmia/Microphthalmia Genes. Table S2. Summary of Coverage for Coding Sequence of Anophthalmia/Microphthalmia Genes in ANOP1 and ANOP2 Libraries  Click here for file
Genes (10): BMP4 CRYBA4 FOXE3 GDF6 OTX2 PAX2 PAX6 SIX3 SOX2 VSX2

Column: 1471-2350-12-172.nxml--Gene
Caption: In ANOP1, 1**3**  Coding Sequence Variants Predicted by Syzygy and Verified by Sanger Sequencing in the ANOP1 and ANOP2 LibrariesANOP1FOXE3SIX3SOX2GDF6PAX2BMP4OTX2VSX2CRYBA4ANOP2PAX6
Genes (11): BCOR BMP4 CRYBA4 FOXE3 GDF6 OTX2 PAX2 PAX6 SIX3 SOX2 VSX2
